Source: Rummagene, which extracts columns of genes from supplementary tables. Genes are given as human symbols even where the study used another organism, and not in the table's order.

Genes (476): ABHD3, ABLIM2, ACKR2, ACKR4, ACOD1, ACOT11, ACSBG2, ACSL6, ACSM4, ADAMTSL2, ADCY2, AGPAT1, AGR2, AHSG, AKAP9, ALDH8A1, ALOX5, ALPK1, AMN, AMPH, ANKRD22, ANO9, APAF1, APOLD1, AQP3, ARHGEF37, ARID5A, ARMC3, ASS1, ATF3, ATP10B, ATP13A5, ATP2B2, ATP6V1C2, ATP6V1G3, AVPR1B, B2M, B3GALT1, B3GNT4, B3GNT7, BCL11B, BDKRB1, BDKRB2, BEST4, BIRC2, BMPR1B, BNC1, BTG2, BTN1A1, C1QTNF6, C1R, C1S, C3AR1, C6, CA4, CA9, CACNA2D3, CALCOCO2, CALD1, CAMKK2, CAPN3, CAPN6, CAPSL, CARNS1, CASP1, CBFA2T2, CBX4, CCL19, CCL4, CCN1, CD36, CD44, CD81, CD83, CD86, CDH20, CDH3, CDKN1A, CELF2, CETP, CHIA, CHRD, CHRM3, CISH, CLDN15, CMPK2, CMTM6, CMTR1, CNP, CNTF, COCH, COL9A3, CP, CPA6, CPED1, CREB3L3, CREM, CRHR2, CRTAM, CTSG, CTSS, CX3CL1, CYP11A1, CYP1B1, CYP24A1, CYP3A7, CYP4B1, DDX60, DHX58, DIO2, DISP1, DLL1, DLX1, DNAAF11, DPYS, DRAM1, DRD3, DTX3L, DUSP10, DUSP5, DUSP8, EGR1, EHF, EIF2AK2, ELF3, EPHA2, ERAP1, ESRRB, ETV6, FABP1, FABP3, FAM3B, FASN, FGF19, FKBP1B, FMO4, FNDC4, FOS, FOSL2, FOXG1, GABRA4, GABRB2, GABRG3, GAS2, GATA3, GATM, GCNT4, GFI1B, GIMAP1, GJA1, GJA3, GLRX, GNAZ, GNGT2, GPC6, GPR132, GPR17, GPR34, GPRC5A, GRAMD1B, GREM2, GRIA3, GRIA4, GRIN2A, GSTT1, GUCA2B, GUCY1A1, HAO1, HAO2, HELZ2, HK2, HMGCS1, HPX, HSD3B2, HSD3B7, HTR2B, IDO2, IFI27L2, IFIH1, IFIT5, IFITM5, IFNB1, IGFBP2, IKBKE, IKZF1, IL10, IL10RA, IL12B, IL16, IL17REL, IL18, IL18RAP, IL1R2, IL22RA2, IL33R, IL34, IL4I1, IL4R, IL6, IL7R, INHBB, IRF1, IRF8, ISL2, JUN, KCNA3, KCNB2, KCNC1, KCNE2, KCNJ15, KCNJ5, KIF5C, KIT, KLHL10, KPNA7, KRT20, LAD1, LCN8, LDHA, LECT2, LIPA, LIPG, LNPEP, LNX1, LPIN1, LRAT, LRRTM1, LY6E, LY96, MAB21L2, MAP2, MAP2K6, MAP3K8, MARCO, MDGA2, MELTF, MFAP3L, MINDY3, MITD1, MLKL, MMP1, MMP7, MMP9, MOV10, MPEG1, MTNR1B, MXI1, MYD88, MYO1F, MYO1G, MYO7B, MYRIP, NAAA, NALCN, NBN, NEK10, NET1, NEU2, NFKB2, NFKBIA, NFKBIZ, NKX2-6, NLRC5, NMI, NOXO1, NPY2R, NR4A2, NR4A3, NT5C1B, NTNG2, NYAP2, OASL, ODF2L, OGDHL, OLFM1, OSBPL3, OTUD7A, P2RX2, P2RX7, P2RY14, PACRG, PACSIN1, PAH, PAK5, PAK6, PARP12, PARP14, PARP9, PARVG, PAX9, PCDH10, PCDH17, PCSK1, PCSK4, PDE4D, PDE9A, PDZK1, PELI2, PEX6, PFKFB3, PHACTR3, PHYHIPL, PIGA, PIK3CB, PIM1, PIPOX, PITX3, PLK3, PLN, PLPP4, PLSCR1, PML, PRKCQ, PRKG2, PRODH, PRRG4, PRSS35, PSTPIP1, PTGFR, PTPN2, PTPRC, PTPRR, PTX3, PXK, RAB17, RAB25, RASD1, RASGEF1C, RASL12, RASSF5, RBM43, RBPJL, RCAN2, REEP6, RGS1, RGS16, RGS8, RHOV, RIPK2, RND3, RNF144A, RNF152, RNF19B, RNF213, RP9, RSAD2, RYR3, SAMHD1, SARM1, SCARB2, SCNN1D, SCTR, SCUBE3, SDC4, SDSL, SELE, SERINC2, SERPINA3, SERPINA5, SERPINB10, SERPINB2, SERPINE2, SERPINF1, SFRP1, SFXN1, SH3GL3, SHH, SIGLEC1, SIK1, SLBP, SLC10A4, SLC13A5, SLC16A1, SLC16A3, SLC16A6, SLC1A6, SLC22A16, SLC24A4, SLC25A30, SLC26A3, SLC26A6, SLC2A5, SLC2A6, SLC30A2, SLC39A5, SLC41A2, SLC46A2, SLC51B, SLC5A1, SLC6A14, SLC6A2, SLC7A10, SLC7A7, SLCO2A1, SLCO3A1, SLCO4C1, SMCHD1, SMYD1, SNX10, SOCS1, SOCS3, SOD3, SORCS1, SPI1, SPIRE2, SPP1, SPP2, SPTBN5, STAT1, STAT2, STAT4, STC1, STC2, STEAP4, STING1, STK32B, STOML1, STRA8, STYK1, SUSD3, SYT16, TAAR1, TAGAP, TAP1, TAP2, TAPBP, TAPBPL, TARP, TBX6, TC2N, TCIRG1, TENT5A, TGM4, THBD, TIFA, TLR3, TLX1, TM6SF2, TMEM100, TMEM248, TMPRSS2, TMPRSS7, TNFAIP3, TNFRSF18, TNFRSF6B, TNFRSF8, TNIP2, TNIP3, TNR, TOR4A, TP53I11, TPH1, TRANK1, TRHDE, TRIM2, TRIM25, TRPA1, TRPM5, TRPM6, TRPM8, TSPO2, TTC31, USP18, USP2, USP25, USP35, VAMP2, VCAM1, VIP, VSIG1, WFIKKN1, XDH, XKR9, ZC3HAV1, ZNF800, ZNFX1
Column: data_sheet_2.xlsx-MOCK_VS_CH60-genes
Caption: Click here for additional data file

Genes (412): ACKR4, ACOD1, ACOT11, ACSBG1, ACSBG2, ACSM4, ACTC1, ADCY2, AFF3, AGPAT1, AHSG, AKAP9, ALPK1, ALX1, AMPH, ANO9, AP1S3, APAF1, AQP3, ARMC3, ASS1, ATF3, ATP10B, ATP13A5, ATP2B2, ATP6V1C2, ATP6V1G3, AVPR1B, B2M, B3GALT1, B3GNT4, B3GNT7, BDKRB1, BDKRB2, BEST4, BIRC2, BMPR1B, BNC1, BST1, BTG2, C1QTNF6, C1R, C1S, C3AR1, C6, CA9, CACNA1B, CACNA2D3, CALCOCO2, CALD1, CAPN3, CAPN6, CAPSL, CARNS1, CASP1, CASQ2, CBX4, CBY1, CCL19, CCL4, CD83, CD86, CDK2AP1, CDKN1A, CELF2, CETP, CHIA, CHRM3, CHRNA4, CMPK2, CMTM6, CMTR1, CNP, CNTN3, CNTNAP5, COCH, COL9A3, CP, CPED1, CRABP2, CREM, CRHR2, CRTAM, CTSS, CX3CL1, CYP1B1, CYP3A7, CYP4B1, DDO, DDX60, DHX58, DIO2, DKK2, DLX1, DNAAF11, DNAH7, DPYS, DRAM1, DRD3, DTX3L, DUSP5, EDAR, EDIL3, EFEMP1, EHF, EIF2AK2, ELF3, ERAP1, ESRRB, FAIM2, FASN, FGF19, FKBP1B, FMN2, FMO4, FNDC4, FOS, FOSL2, FOXG1, FOXN4, FOXO6, GABRA4, GABRB2, GABRG3, GATM, GFI1B, GIMAP1, GJA1, GJA3, GKN2, GLI1, GLRX, GNGT2, GPC6, GPR17, GPR34, GPRC5A, GRAMD1B, GREM2, GRIA3, GRIN2A, GRM7, HAO1, HAO2, HDAC9, HELZ2, HK2, HMGCS1, HPX, HSD3B7, IDO2, IFI27L2, IFIH1, IFIT5, IFITM5, IFNB1, IGFBP2, IKBKE, IL10, IL10RA, IL12B, IL16, IL18, IL18RAP, IL1R2, IL1RAPL2, IL22RA2, IL34, IL4I1, IL4R, IL6, IL7R, IRF1, ISL2, ISX, KCNA3, KCNB2, KCNC1, KCNE2, KCNH5, KCNJ15, KCNJ5, KIT, KLHL10, KNDC1, KRT20, LCN8, LDHA, LECT2, LIPA, LIPG, LNPEP, LPIN1, LRAT, LRP1B, LRRTM1, LRRTM4, LRTM2, LTK, LY6E, LY96, MAB21L2, MAP2K6, MAP3K8, MARCO, MDGA2, MELTF, MINDY3, MITD1, MLKL, MMEL1, MMP1, MMP7, MMP9, MOV10, MPEG1, MXI1, MYBPC3, MYH7, MYH7B, MYL2, MYL3, MYOM2, MYRIP, NAAA, NALCN, NBN, NDP, NET1, NEU2, NFKB2, NFKBIA, NFKBIZ, NKX2-6, NLRC5, NMI, NOX3, NOXO1, NPR3, NR4A2, NR4A3, NRAP, NT5C1B, NYAP2, OASL, ODAD4, ODF2L, OGDHL, OGN, OLFM1, P2RX2, P2RX7, P2RY14, PACRG, PACSIN1, PAK6, PAMR1, PARP12, PARP9, PAX9, PCDH17, PCSK4, PDE4B, PDZK1, PEX6, PFKFB3, PIGA, PIK3CB, PIM1, PITX3, PLN, PLPP4, PLSCR1, PML, PPP1R1C, PRKCQ, PRKG2, PRODH, PRRG4, PRSS35, PTGFR, PTPN2, PTPRC, PTPRZ1, PTX3, PXK, RASD1, RASL12, RASSF5, RBM20, RBPJL, RCAN2, REEP6, RGS16, RGS8, RIPK2, RND3, RNF122, RNF144A, RNF19B, RNF213, RP9, RSAD2, RSPO1, RTN4R, RYR2, SAMHD1, SCARB2, SCN5A, SCNN1D, SCTR, SCUBE3, SDC4, SDSL, SELE, SERINC2, SERPINA3, SERPINB10, SERPINB2, SERPINE2, SERPINF1, SHH, SIK1, SLBP, SLC10A4, SLC13A5, SLC16A6, SLC1A6, SLC22A16, SLC25A30, SLC25A47, SLC26A3, SLC2A12, SLC2A5, SLC2A6, SLC41A2, SLC46A2, SLC51B, SLC6A1, SLC6A14, SLC6A15, SLC6A2, SLC7A10, SLCO2A1, SLCO4C1, SMCHD1, SMYD1, SNTG1, SNX10, SOCS1, SOCS3, SOD3, SORCS1, SPIRE2, SPP1, SPP2, SPTBN5, STAT1, STAT2, STC1, STC2, STEAP4, STING1, STOML1, STRA8, STYK1, SYT16, TAAR1, TAP1, TAP2, TAPBP, TAPBPL, TARP, TBX15, TC2N, TCIRG1, TECRL, TGM4, THBD, TIFA, TLR3, TLX1, TM6SF2, TMEM100, TMPRSS2, TNFAIP3, TNFRSF18, TNFRSF6B, TNFRSF8, TNIP2, TNIP3, TNNI1, TNR, TP53I11, TPH1, TRANK1, TRHDE, TRIM55, TRPM5, TRPM6, TRPM8, TSPO2, TTC31, VAMP2, VCAM1, VSIG1, WFIKKN1, WNT11, XDH, XIRP1, ZNF800, ZNFX1
Column: data_sheet_2.xlsx-CH_VS_CH60-genes
Caption: Click here for additional data file

Genes (531): ABCA9, ACKR4, ACOD1, ACOT11, ACSBG1, ACSBG2, ACSM4, ACSM5, ACTC1, ADCY2, ADGRG5, AFF3, AGPAT1, AHSG, AKAP9, ALPK1, ALX1, AMPH, ANKFN1, ANO9, AP1S3, APAF1, APCDD1L, APOA4, AQP3, ARHGEF38, ARMC3, ASS1, ATF3, ATP10B, ATP13A5, ATP2B2, ATP6V1C2, ATP6V1G3, AVPR1B, B2M, B3GALT1, B3GNT4, B3GNT7, BDKRB1, BDKRB2, BEST4, BIRC2, BMPR1B, BNC1, BST1, BTG2, C1QTNF6, C1R, C1S, C3AR1, C6, CA9, CACNA1B, CACNA2D3, CALCOCO2, CALD1, CAPN3, CAPN6, CAPSL, CARNS1, CASP1, CASP14, CASQ2, CBX4, CBY1, CCDC146, CCDC57, CCL19, CCL4, CD274, CD83, CD86, CDK2AP1, CDKN1A, CELF2, CETP, CFHR2, CHIA, CHRM3, CHRNA4, CMPK2, CMTM6, CMTR1, CNP, CNTN3, CNTNAP5, COCH, COL9A3, CP, CPED1, CRABP2, CREM, CRHR2, CRTAM, CSF2RB, CSF3, CTSS, CX3CL1, CYP1B1, CYP3A7, CYP4B1, DDO, DDX60, DHX58, DIO2, DKK2, DLX1, DNAAF11, DNAH7, DPYS, DRAM1, DRD3, DTX3L, DUSP5, EDAR, EDIL3, EFEMP1, EFHC2, EHF, EIF2AK2, ELF3, EPSTI1, ERAP1, ESRRB, ETV7, EVA1C, FAIM2, FAM222A, FAM3D, FASN, FAXDC2, FGF19, FKBP1B, FMN2, FMO4, FNDC4, FOS, FOSL2, FOXG1, FOXN4, FOXO6, GABRA4, GABRB2, GABRG3, GADD45B, GAMT, GATM, GFI1B, GIMAP1, GIMAP5, GJA1, GJA3, GKN2, GLI1, GLRX, GNGT2, GPC6, GPR17, GPR34, GPRC5A, GRAMD1B, GRAP, GREM2, GRIA3, GRIN2A, GRM7, GSTA4, H1-0, HAO1, HAO2, HAVCR1, HDAC9, HDC, HELZ2, HK2, HMGCS1, HPS5, HPX, HSD17B3, HSD3B7, HSPA12B, IDO2, IFI27L2, IFI35, IFI6, IFIH1, IFIT5, IFITM5, IFNB1, IGFBP2, IKBKE, IL10, IL10RA, IL12B, IL16, IL18, IL18RAP, IL1R2, IL1RAPL2, IL22RA2, IL34, IL4I1, IL4R, IL6, IL7R, INHBE, IRF1, IRF9, ISL2, ISX, KCNA3, KCNB2, KCNC1, KCNE2, KCNH5, KCNJ15, KCNJ5, KCNK9, KIT, KLHL10, KNDC1, KRT20, LAMA2, LAMC3, LCN8, LDHA, LECT2, LEF1, LIPA, LIPG, LNPEP, LPIN1, LRAT, LRATD1, LRGUK, LRP1B, LRRC39, LRRC75B, LRRTM1, LRRTM4, LRTM2, LTK, LY6E, LY96, LYG2, LZTS1, MAB21L2, MADCAM1, MAP2K6, MAP3K8, MARCO, MATN2, MATN4, MDGA2, MEF2B, MEGF6, MELTF, MEOX1, MINDY3, MITD1, MLKL, MMEL1, MMP1, MMP7, MMP9, MOV10, MPEG1, MT3, MT4, MX1, MXI1, MYBPC3, MYH7, MYH7B, MYL2, MYL3, MYOM2, MYRIP, NAAA, NALCN, NBN, NDP, NET1, NEU2, NFKB2, NFKBIA, NFKBIZ, NKX2-6, NLRC5, NMI, NOX3, NOXO1, NPPB, NPR3, NR4A2, NR4A3, NRAP, NREP, NT5C1B, NYAP2, OASL, OBSL1, ODAD4, ODF2L, OGDHL, OGFR, OGN, OLFM1, OLFML1, ORM1, P2RX2, P2RX7, P2RY11, P2RY14, PACRG, PACSIN1, PAFAH2, PAK6, PAMR1, PAQR9, PARP12, PARP14, PARP9, PATL2, PAX9, PCDH15, PCDH17, PCSK4, PDE4B, PDZK1, PEX6, PFKFB3, PFKFB4, PHF11, PIGA, PIGY, PIK3CB, PIM1, PITX3, PLA2G3, PLCE1, PLN, PLPP4, PLSCR1, PMAIP1, PML, PNRC1, POF1B, POU3F4, PPARG, PPFIA2, PPM1J, PPP1R1C, PPP1R3C, PRAM1, PRKCQ, PRKG2, PROCA1, PRODH, PRRG4, PRSS35, PTGFR, PTPN2, PTPRC, PTPRZ1, PTX3, PXK, RAB7B, RASD1, RASL12, RASSF5, RBM20, RBPJL, RCAN2, REEP6, RGPD1, RGS16, RGS8, RIPK2, RLN1, RND3, RNF122, RNF144A, RNF19B, RNF213, RP9, RSAD2, RSPO1, RTN4R, RYR2, S100A9, SAMD9L, SAMHD1, SARAF, SCARB2, SCN4A, SCN5A, SCNN1D, SCTR, SCUBE3, SDC4, SDSL, SELE, SELPLG, SERINC2, SERPINA3, SERPINB1, SERPINB10, SERPINB2, SERPINE2, SERPINF1, SH3GL3, SHH, SIK1, SLBP, SLC10A4, SLC13A5, SLC16A6, SLC1A6, SLC22A16, SLC25A30, SLC25A47, SLC26A3, SLC2A12, SLC2A5, SLC2A6, SLC41A2, SLC46A2, SLC51B, SLC6A1, SLC6A12, SLC6A14, SLC6A15, SLC6A2, SLC7A10, SLCO2A1, SLCO4C1, SMCHD1, SMYD1, SNTG1, SNX10, SOCS1, SOCS3, SOD3, SORCS1, SPINK5, SPIRE2, SPP1, SPP2, SPTBN5, SRGN, STARD5, STAT1, STAT2, STC1, STC2, STEAP4, STING1, STOML1, STRA8, STYK1, SYNPO2L, SYT16, TAAR1, TAP1, TAP2, TAPBP, TAPBPL, TARP, TBX15, TC2N, TCF7, TCIRG1, TECRL, TEX12, TGM4, THBD, TIFA, TLDC2, TLR3, TLX1, TM6SF2, TMEM100, TMEM140, TMEM243, TMEM52, TMPRSS2, TNFAIP3, TNFRSF18, TNFRSF6B, TNFRSF8, TNFSF13B, TNFSF15, TNIP2, TNIP3, TNNI1, TNNT2, TNR, TOPAZ1, TP53I11, TP53TG5, TPH1, TRAFD1, TRANK1, TRARG1, TRHDE, TRIM55, TRNP1, TRPM5, TRPM6, TRPM8, TSPO2, TTC16, TTC31, UBE2L6, UMOD, USP18, VAMP2, VCAM1, VNN1, VSIG1, WDR86, WFIKKN1, WNT11, XDH, XIRP1, ZC3H12A, ZC3HAV1L, ZNF800, ZNFX1
Column: data_sheet_1.xlsx-CH_vs_CH60_group_p_0_01_FC_4-id
Caption: Click here for additional data file

Genes (624): ABCA9, ABHD3, ABLIM2, ACKR2, ACKR4, ACOD1, ACOT11, ACSBG2, ACSL6, ACSM4, ACSM5, ADAMTSL2, ADCY2, ADGRG5, AGPAT1, AGR2, AHSG, AKAP9, ALDH8A1, ALOX5, ALPK1, AMN, AMPH, ANKFN1, ANKK1, ANKRD22, ANKRD33, ANO9, AP1S3, APAF1, APCDD1L, APOA4, APOLD1, AQP3, ARHGEF37, ARID5A, ARMC3, ASCL1, ASS1, ATF3, ATP10B, ATP13A5, ATP2B2, ATP6V1C2, ATP6V1G3, AVPR1B, B2M, B3GALT1, B3GNT4, B3GNT7, B4GALNT4, BCL11B, BDKRB1, BDKRB2, BEST4, BIRC2, BMPR1B, BNC1, BTG2, BTN1A1, C1QTNF6, C1R, C1S, C3AR1, C6, CA4, CA9, CACNA2D3, CALCOCO2, CALD1, CAMKK2, CAPN3, CAPN6, CAPSL, CARNS1, CASP1, CASP14, CBFA2T2, CBX4, CCDC146, CCDC57, CCDC69, CCL19, CCL4, CCN1, CD274, CD36, CD44, CD48, CD55, CD81, CD83, CD86, CDH20, CDH3, CDKN1A, CELF2, CERS4, CETP, CFHR2, CHIA, CHRD, CHRM3, CISH, CLDN15, CLU, CMPK2, CMTM6, CMTR1, CNP, CNTF, COCH, COL9A3, CP, CPA6, CPED1, CREB3L3, CREM, CRHR2, CRTAM, CSF2RB, CSF3, CTSG, CTSS, CX3CL1, CYP11A1, CYP1B1, CYP24A1, CYP3A7, CYP4B1, DDX60, DHX58, DIO2, DISP1, DLL1, DLX1, DNAAF11, DPYS, DRAM1, DRD3, DTX3L, DUSP10, DUSP5, DUSP8, EFHC2, EGR1, EHF, EIF2AK2, ELF3, EPHA2, EPSTI1, ERAP1, ESRRB, ETV6, ETV7, EVA1C, F2RL3, FABP1, FABP3, FAM222A, FAM3B, FAM3D, FASN, FAXDC2, FGF19, FICD, FKBP1B, FMO4, FNDC4, FOS, FOSL2, FOXG1, G0S2, GABRA4, GABRB2, GABRG3, GADD45B, GAMT, GAS2, GATA3, GATM, GCNT4, GDF7, GFI1B, GFPT2, GIMAP1, GIMAP5, GJA1, GJA3, GLRX, GNAZ, GNGT2, GPC6, GPR132, GPR17, GPR34, GPRC5A, GRAMD1B, GRAP, GREM2, GRIA3, GRIA4, GRIFIN, GRIN2A, GSDMA, GSTA4, GSTT1, GUCA2B, GUCY1A1, H1-0, HAO1, HAO2, HAVCR1, HELZ2, HIVEP2, HK2, HMGCS1, HPS5, HPX, HRG, HSD3B2, HSD3B7, HSPA12B, HTR2B, IDO2, IFI27L2, IFI35, IFI6, IFIH1, IFIT5, IFITM5, IFNB1, IGFBP2, IKBKE, IKZF1, IL10, IL10RA, IL12B, IL16, IL17REL, IL18, IL18RAP, IL1R2, IL22RA2, IL23R, IL2RB, IL33R, IL34, IL4I1, IL4R, IL6, IL7R, INHBB, INHBE, IRF1, IRF7, IRF8, IRF9, ISL2, JUN, KCNA3, KCNB2, KCNC1, KCNE2, KCNJ15, KCNJ5, KCNK9, KCNMB1, KIF5C, KIT, KLHL10, KPNA7, KRT20, LAD1, LAMC2, LAMC3, LCN8, LDHA, LECT2, LEF1, LGALS1, LIPA, LIPG, LNPEP, LNX1, LPIN1, LRAT, LRATD1, LRGUK, LRRC19, LRRC39, LRRTM1, LY6E, LY96, LYG2, MAB21L2, MADCAM1, MAP2, MAP2K6, MAP3K8, MARCO, MATN4, MDGA2, MEF2B, MEIOB, MELTF, MFAP3L, MIDN, MINDY3, MITD1, MLKL, MMP1, MMP7, MMP9, MOV10, MPEG1, MT3, MT4, MTNR1B, MTUS2, MX1, MXI1, MYD88, MYO1F, MYO1G, MYO7B, MYRIP, NAAA, NAB2, NALCN, NAMPT, NBN, NEK10, NET1, NEU2, NFKB2, NFKBIA, NFKBIE, NFKBIZ, NKX2-6, NLRC5, NMI, NOXO1, NPY2R, NR4A2, NR4A3, NREP, NT5C1B, NTNG2, NYAP2, OASL, ODF2L, OGDHL, OGFR, OLFM1, OLFML1, ORM1, OSBPL3, OTUD7A, P2RX2, P2RX7, P2RY11, P2RY14, PACRG, PACSIN1, PAFAH2, PAH, PAK5, PAK6, PAQR9, PARP12, PARP14, PARP9, PARVG, PATL2, PAX9, PCDH10, PCDH15, PCDH17, PCSK1, PCSK4, PDE4D, PDE9A, PDZK1, PELI2, PEX6, PFKFB3, PFKFB4, PHACTR3, PHF11, PHYHIPL, PI16, PIGA, PIGY, PIK3CB, PIM1, PIPOX, PITX3, PLA2G3, PLK3, PLN, PLPP4, PLSCR1, PMAIP1, PML, PNRC1, POF1B, POU3F4, POU6F1, PPARG, PPFIA2, PPM1J, PPP1R3C, PRAM1, PRELID3A, PRKCQ, PRKG2, PROCA1, PRODH, PRRG4, PRRT3, PRSS35, PSTPIP1, PTGFR, PTPN2, PTPRC, PTPRR, PTX3, PXK, RAB17, RAB25, RAB7B, RASD1, RASGEF1C, RASL12, RASSF5, RBM43, RBPJL, RCAN2, REEP6, RGPD1, RGS1, RGS16, RGS8, RHOV, RIPK2, RLN1, RND3, RNF144A, RNF152, RNF19B, RNF213, RNF24, RP9, RSAD2, RSPO1, RUNX1, RYR3, S100A9, SACK1F, SAMD9L, SAMHD1, SARAF, SARM1, SCARB2, SCN4A, SCNN1D, SCTR, SCUBE3, SDC4, SDSL, SELE, SELPLG, SERINC2, SERPINA3, SERPINA5, SERPINB1, SERPINB10, SERPINB2, SERPINE2, SERPINF1, SFRP1, SFXN1, SH2D4A, SH3GL3, SHH, SIGLEC1, SIK1, SLBP, SLC10A4, SLC13A5, SLC16A1, SLC16A3, SLC16A6, SLC1A6, SLC22A16, SLC24A4, SLC25A30, SLC26A3, SLC26A6, SLC2A5, SLC2A6, SLC30A2, SLC39A5, SLC41A2, SLC46A2, SLC51B, SLC5A1, SLC6A12, SLC6A14, SLC6A2, SLC7A10, SLC7A7, SLCO2A1, SLCO3A1, SLCO4C1, SMCHD1, SMYD1, SNX10, SOCS1, SOCS3, SOD3, SORCS1, SPI1, SPINK2, SPINK5, SPIRE2, SPP1, SPP2, SPTBN5, SRGN, STARD5, STAT1, STAT2, STAT4, STC1, STC2, STEAP4, STING1, STK32B, STOML1, STRA8, STYK1, SUSD3, SYT16, TAAR1, TAGAP, TAP1, TAP2, TAPBP, TAPBPL, TARP, TBX6, TC2N, TCF7, TCIRG1, TDO2, TENT5A, TEX12, TGM4, THBD, THEMIS2, TIFA, TKFC, TLDC2, TLR3, TLX1, TM6SF2, TMEM100, TMEM140, TMEM243, TMEM248, TMEM52, TMPRSS2, TMPRSS7, TNFAIP3, TNFRSF18, TNFRSF6B, TNFRSF8, TNFSF15, TNIP2, TNIP3, TNR, TOPAZ1, TOR4A, TP53I11, TP53TG5, TPH1, TRAFD1, TRANK1, TRARG1, TRHDE, TRIM2, TRIM25, TRNP1, TRPA1, TRPM5, TRPM6, TRPM8, TSPO2, TTC16, TTC31, TTC6, TUT4, UBE2L6, USP18, USP2, USP25, USP35, VAMP2, VCAM1, VEPH1, VIP, VNN1, VSIG1, WDR86, WFIKKN1, XDH, XKR9, ZC3H12A, ZC3HAV1, ZC3HAV1L, ZNF800, ZNFX1
Column: data_sheet_1.xlsx-mock_vs_CH60_p_0_01_FC_4-id
Caption: Click here for additional data file

Genes (92): ABCA12, ACOD1, ACTG2, AGR2, ANKRD22, ANO6, B3GNT7, CDO1, CHAC1, CHRNA4, CNTN3, COL9A2, CPA1, CPM, CRYBA4, CYP24A1, CYYR1, DDX25, DDX60, DGKG, DKK2, ELF3, EMP1, EPHA1, EVPL, GABRB2, GJA1, GPR37, GRIA4, GRM7, GUCA2B, HNRNPK, HS3ST3A1, HSPA12B, IFI6, IFIT5, IL17REL, INHBE, IRF7, IRF8, JPH2, KCNMB1, KLF5, KRT15, LAMC2, LECT2, LGI3, LNX1, LRP1B, MDGA1, MKX, MXRA5, MYO1A, MYO5C, NEK10, OASL, OPRM1, OSBPL3, PATL2, PCSK1, PDE9A, PENK, PHEX, PIGA, PLIN5, PML, PODXL2, PPL, PTPRR, RHOBTB3, RHOV, RLBP1, RRAD, RSAD2, SAMD9L, SDCBP2, SERPINA1, SLC5A1, SLC9A9, SPOCK3, SPTBN5, STAT2, STOML1, SYT13, TBX15, TNNI1, TSPEAR, TUBAL3, UBAP2, USP18, VAMP2, ZNFX1
Column: data_sheet_1.xlsx-mock_vs_CH_p_0_05_FC_2-id
Caption: Click here for additional data file

Paper: PMC6117380
